Paper: PMC12311418
Source: Rummagene, which extracts columns of genes from supplementary tables. Genes are given as human symbols even where the study used another organism, and not in the table's order.

Column: Supplementary_Data2.pdf-0-Gene_name
Genes (19): ANKRD46 ARMC1 CPNE3 DPY19L4 NBN NUDCD1 PDP1 RAD54B RBM12B RMDN1 SNX16 STK3 TGS1 TRIQK UBR5 VPS13B YTHDF3 ZC2HC1A ZFAND1
